Paper: PMC5830925
Gene lists read by software from the paper's tables and supplementary files (Rummagene). Names were converted to human gene symbols, whatever the organism studied; row order is not kept.

Column: supp_gad.309575.117_Supplemental_Table_ST4_Bcell_timecourse_TF_logFC_cutoff.ordered.xlsx-Bcell_timecourse_TF_logFC_cutof-TF_Uniprot
Caption: Supplemental Material
Genes (104): ATF3, ATF4, BACH2, CBX3, CEBPA, CEBPB, CEBPD, CHD4, CTR9, DDIT3, DPY30, E2F2, EBF1, EGR1, EGR2, EHMT2, EOMES, ERG, ETS1, EZH2, FOS, FOSB, FOSL1, FOSL2, FOXO1, GATA2, GATA4, GFI1, GFI1B, GLI3, HDAC1, HDAC2, IKZF1, IKZF3, IRF1, IRF4, IRF8, JUN, JUNB, JUND, KDM6B, KLF2, KLF4, KLF5, LDB1, LHX2, LMNB1, LMO2, LYL1, MAFF, MBD3, MEN1, MSX1, MTF2, MYB, MYC, MYCN, NCOR1, NFE2, NFIB, NFIC, NFIL3, NPAS4, OVOL2, PARP1, PAX5, PER1, PER2, PHF19, PITX1, PPARG, PRDM9, RAD21, RARB, REL, RELB, SCML2, SIN3B, SIX1, SMAD1, SNAI1, SPIB, SRF, SRSF2, STAT1, STAT2, STAT3, STAT4, SUZ12, TAF9B, TAL1, TBX19, TEAD1, TEAD2, TEAD4, TLE2, TOP2A, TP53, TRIM28, UBTF, VDR, WT1, YAP1, ZFP57

Column: supp_gad.309575.117_Supplemental_Table_ST5_TF_subnetwork_Bcell_discrete_0.7.txt--TF1
Caption: Supplemental Material
Genes (87): ATF3, ATF4, BACH2, CEBPA, CEBPB, CHD4, CTR9, DDIT3, DPY30, E2F2, EBF1, EGR1, EGR2, EHMT2, EOMES, ERG, ETS1, EZH2, FOS, FOSB, FOSL1, FOSL2, FOXO1, GATA2, GATA4, GFI1, GFI1B, HDAC1, HDAC2, IKZF1, IKZF3, IRF1, IRF4, JUN, JUNB, JUND, KLF2, KLF4, KLF5, LDB1, LMO2, LYL1, MBD3, MEN1, MSX1, MTF2, MYB, MYC, MYCN, NCOR1, NFE2, NFIB, NFIL3, NPAS4, OVOL2, PAX5, PER1, PER2, PHF19, PITX1, PPARG, PRDM9, RAD21, RARB, SIN3B, SIX1, SPIB, SRF, SRSF2, STAT1, STAT2, STAT3, STAT4, SUZ12, TAF9B, TAL1, TBX19, TEAD1, TEAD2, TLE2, TOP2A, TP53, UBTF, VDR, WT1, YAP1, ZFP57

Column: supp_gad.309575.117_Supplemental_Table_ST5_TF_subnetwork_Bcell_discrete_0.7.txt--TF2
Caption: Supplemental Material
Genes (101): ATF3, ATF4, BACH2, CBX3, CEBPA, CEBPB, CHD4, CTR9, DDIT3, DPY30, E2F2, EBF1, EGR1, EGR2, EHMT2, EOMES, ERG, ETS1, EZH2, FOS, FOSB, FOSL1, FOSL2, FOXO1, GATA2, GATA4, GFI1, GFI1B, GLI3, HDAC1, HDAC2, IKZF1, IKZF3, IRF1, IRF4, IRF8, JUN, JUNB, JUND, KDM6B, KLF2, KLF4, KLF5, LDB1, LHX2, LMNB1, LMO2, LYL1, MAFF, MBD3, MEN1, MSX1, MTF2, MYB, MYC, MYCN, NCOR1, NFE2, NFIC, NFIL3, NPAS4, OVOL2, PARP1, PAX5, PER1, PER2, PHF19, PITX1, PPARG, PRDM9, RAD21, RARB, REL, RELB, SIN3B, SIX1, SMAD1, SNAI1, SPIB, SRF, SRSF2, STAT1, STAT2, STAT3, STAT4, SUZ12, TAF9B, TAL1, TBX19, TEAD1, TEAD2, TEAD4, TLE2, TOP2A, TP53, TRIM28, UBTF, VDR, WT1, YAP1, ZFP57
